Paper: PMC9554357 (part 4 of 4)
Gene lists read by software from the paper's tables and supplementary files (Rummagene). Names were converted to human gene symbols, whatever the organism studied; row order is not kept.

Column: Table1.xls-merged_dataset-id
Caption: Click here for additional data file
Genes (1835): A1BG, A1CF, AADAC, AADAT, AASS, ABAT, ABCA5, ABCA6, ABCA8, ABCB4, ABCC1, ABCC2, ABCC5, ABCC9, ABCG2, ABCG5, ABCG8, ABHD15, ABHD6, ABRACL, ACACB, ACADL, ACADM, ACADS, ACADSB, ACAT1, ACAT2, ACMSD, ACOT12, ACOT13, ACOT4, ACOT9, ACOX2, ACP5, ACSL1, ACSL4, ACSM2A, ACSM2B, ACSM3, ACSM5, ACSS2, ACSS3, ACTB, ACTR3C, ACTRT3, ACVR1C, ADA, ADA2, ADAMDEC1, ADAMTS12, ADAMTS17, ADAMTS2, ADAMTSL3, ADAP2, ADCY1, ADCY7, ADD3, ADGRA3, ADGRE1, ADGRE2, ADGRG7, ADH1A, ADH1B, ADH1C, ADH4, ADH6, ADHFE1, ADI1, ADIPOR2, ADK, ADORA3, ADRA1A, ADRB2, AEBP1, AFM, AGBL2, AGL, AGPAT2, AGT, AGXT, AGXT2, AHSG, AIF1, AIFM1, AIG1, AIM2, AJUBA, AKAP1, AKR1B1, AKR1B10, AKR1C4, AKR1D1, ALAD, ALAS1, ALB, ALDH1L1, ALDH2, ALDH3A1, ALDH4A1, ALDH5A1, ALDH6A1, ALDH7A1, ALDH8A1, ALDOA, ALDOB, ALDOC, ALKAL2, ALS2, AMBP, AMDHD1, AMPD3, ANG, ANGPTL3, ANGPTL8, ANKRD36, ANKRD36B, ANKRD46, ANKRD55, ANLN, ANO1, ANO3, ANO5, ANXA10, ANXA13, ANXA2, ANXA3, ANXA4, ANXA5, AOAH, AOC1, AOX1, AP1M2, AP1S2, AP2S1, APCS, APH1B, APMAP, APOA1, APOA2, APOA5, APOB, APOBEC3B, APOBEC3G, APOC2, APOC3, APOE, APOF, APOH, APOM, APOOL, AQP1, AQP11, AQP9, AR, ARG1, ARHGAP18, ARHGAP25, ARHGAP30, ARHGAP9, ARHGDIB, ARHGEF10L, ARHGEF18, ARHGEF26, ARHGEF3, ARHGEF6, ARK2C, ARL4C, ARL6IP5, ARMCX1, ARPC1B, ARPC2, ARPC3, ARRDC2, ARSL, AS3MT, ASGR1, ASGR2, ASL, ASPG, ASPHD2, ASPM, ASS1, ATF5, ATF7IP2, ATG16L2, ATP2B2, ATP7B, ATRN, AUH, AVPR1A, AZGP1, B2M, B3GAT1, BAAT, BACE2, BASP1, BBOX1, BCAT1, BCHE, BCKDHB, BCL11B, BCL2A1, BCO2, BDH1, BEX1, BEX2, BEX4, BGN, BHMT, BHMT2, BICC1, BIN2, BKGD, BLM, BLNK, BLOC1S2, BMF, BNIP3, BNIP3L, BTK, BTN3A2, BUB1B, C11orf96, C12orf75, C16orf54, C19orf33, C1QA, C1QB, C1QC, C1R, C1RL, C1S, C1orf115, C1orf116, C1orf162, C1orf198, C1orf54, C2, C3, C3AR1, C4BPA, C4BPB, C5, C5AR1, C6, C7, C8A, C8B, C8G, C9, CA2, CA5A, CALHM6, CAP1, CAPG, CAPN7, CAPNS1, CARD6, CASP1, CAV1, CAVIN3, CBR3, CBS, CCDC102B, CCDC146, CCDC3, CCDC9B, CCL16, CCL18, CCL19, CCL2, CCL20, CCL23, CCL4, CCL5, CCN1, CCN2, CCN4, CCNA2, CCNB1, CCR1, CCR10, CCR2, CCR5, CCR7, CCRL2, CCT6B, CD163, CD163L1, CD2, CD226, CD24, CD247, CD27, CD300A, CD300LF, CD36, CD38, CD3D, CD3G, CD44, CD48, CD52, CD53, CD55, CD59, CD5L, CD63, CD72, CD74, CD86, CD8A, CD93, CDA, CDC14B, CDC20, CDC37L1, CDC42EP5, CDC7, CDCA7L, CDHR5, CDK1, CDKN3, CDO1, CEACAM6, CEBPA, CECR2, CELF2, CENPE, CENPF, CENPK, CENPM, CENPU, CENPV, CENPW, CEP55, CERS2, CERS4, CES2, CES5A, CETP, CFB, CFD, CFH, CFHR2, CFHR3, CFHR4, CFHR5, CFI, CFL2, CFP, CFTR, CGN, CHI3L1, CHN2, CHPT1, CHST11, CHST15, CHST4, CHSY1, CHTF18, CIDEB, CIDEC, CILP, CISH, CKLF, CKS2, CLDN10, CLDN12, CLDN14, CLDN2, CLEC10A, CLEC11A, CLEC2B, CLGN, CLIC1, CLIC2, CLIC6, CLIP4, CLRN3, CLSTN1, CLTRN, CLU, CLYBL, CMKLR1, CMTM7, CMTM8, CNDP1, CNGA1, CNRIP1, CNTN3, COBLL1, COL10A1, COL16A1, COL1A1, COL1A2, COL3A1, COL4A1, COL4A2, COL5A1, COL5A2, COL6A2, COL6A3, COLEC10, COLEC11, COMP, COQ10A, CORO1A, COTL1, COX7A1, COXFA4L3, CP, CPB2, CPEB3, CPN1, CPN2, CPNE2, CPNE5, CPS1, CPVL, CR1, CRAT, CREB3L3, CRIP1, CRP, CRYAB, CRYZ, CSF1R, CSF2RB, CSNK1E, CSRP1, CST7, CTBP2, CTBS, CTH, CTHRC1, CTNNA3, CTPS1, CTSA, CTSB, CTSC, CTSD, CTSE, CTSH, CTSK, CTSS, CUX2, CXCL1, CXCL12, CXCL14, CXCL16, CXCL2, CXCL5, CXCL6, CXCL8, CXCL9, CXCR2, CXCR4, CXCR6, CYB5A, CYBA, CYP1A1, CYP1A2, CYP26A1, CYP27A1, CYP2A6, CYP2B6, CYP2C18, CYP2C19, CYP2C8, CYP2C9, CYP2E1, CYP2J2, CYP39A1, CYP3A4, CYP3A43, CYP3A5, CYP4A11, CYP4F11, CYP4F12, CYP4F2, CYP4F3, CYP7A1, CYP7B1, CYP8B1, CYRIA, CYSLTR1, CYTIP, DAO, DBN1, DCDC2, DCXR, DDC, DECR2, DEF6, DEFA4, DEFB1, DENND1C, DEPDC1B, DEPDC7, DGAT2, DHCR24, DHCR7, DHODH, DHRS13, DHRS2, DHRS9, DHTKD1, DIO1, DIRAS3, DLGAP5, DMBT1, DMGDH, DNAJB9, DNAJC12, DNAJC19, DNAJC5B, DOCK10, DOCK11, DOCK2, DOCK8, DOK2, DOK3, DORIP1, DPEP2, DPP4, DPYS, DPYSL2, DTL, DTX1, DTX4, DUSP10, DUSP4, DUSP5, DYNLL1, DYNLT1, DYNLT2B, DYSF, E2F3, E2F8, EBI3, EBP, EBPL, ECHDC2, ECHDC3, ECHS1, ECI2, ECM1, ECM2, EEIG2, EFEMP1, EFEMP2, EFHD1, EFNA1, EHF, EHHADH, EID3, EIF3D, EIF3G, ELF4, ELFN1, ELOVL2, ELOVL6, ELOVL7, EMILIN1, EMP2, EMP3, ENDOD1, ENPEP, ENPP1, ENTPD1, ENTPD5, EOMES, EPB41L2, EPB41L3, EPB41L4B, EPB41L5, EPCAM, EPHX1, EPHX2, EPS8L3, EPSTI1, ERLIN1, ERO1B, ERRFI1, ESRP1, ETFDH, ETFRF1, ETNK2, ETNPPL, ETS2, EVA1A, EVA1C, EVI2A, EVI2B, EXPH5, EZH2, F10, F11, F12, F13A1, F13B, F2, F3, F5, F7, F9, FAAH2, FABP1, FABP3, FABP4, FABP5, FAM110C, FAM20A, FAM3B, FANCG, FANCI, FAP, FAT1, FAXDC2, FBLIM1, FBLN5, FBN1, FBP1, FCER1G, FCGR2A, FCGR2B, FCGRT, FCN1, FCN3, FCRL5, FDX1, FERMT3, FETUB, FGA, FGB, FGD3, FGG, FGGY, FGL1, FGL2, FGR, FHL2, FIG4, FITM1, FJX1, FLNA, FMNL2, FMO3, FMO4, FMO5, FMOD, FNBP1, FNDC1, FOLR2, FOXA1, FOXA3, FOXM1, FOXQ1, FPR1, FPR3, FRK, FRY, FST, FSTL1, FSTL3, FTCD, FTH1, FXYD1, FXYD2, FXYD5, FYB1, FYB2, FZD5, G6PC1, G6PD, GABRP, GADD45G, GALNT7, GAS2, GAS2L3, GASK1A, GATM, GBA3, GBE1, GBP5, GC, GCAT, GCDH, GCGR, GCH1, GCHFR, GCKR, GCLC, GCNT3, GEM, GFRA1, GGCX, GGH, GGT5, GGTA1, GHR, GIMAP1, GIMAP2, GIMAP4, GIMAP6, GIMAP7, GINS1, GIPC2, GJA1, GJA4, GJB1, GJB2, GLA, GLDC, GLIPR1, GLIPR2, GLS2, GLT1D1, GLUD1, GLUD2, GLUL, GLYAT, GLYCTK, GMFG, GMNN, GNA15, GNB4, GNE, GNLY, GNMT, GNPDA1, GNPNAT1, GOLT1A, GOT1, GPAM, GPHN, GPLD1, GPNMB, GPR137B, GPR146, GPR160, GPR171, GPR18, GPR183, GPR34, GPR37, GPR65, GPR88, GPRIN3, GPT2, GPX1, GPX3, GPX7, GPX8, GRAMD1C, GRB14, GREM2, GRHL1, GRHPR, GRK3, GRN, GRPEL1, GRTP1, GSTA1, GSTP1, GSTT2, GSTZ1, GYG1, GYG2, GYS2, GZMA, GZMB, GZMH, GZMK, H1-0, H2AZ1, HAAO, HABP2, HACL1, HADH, HAGH, HAL, HAMP, HAO1, HAO2, HAPLN4, HAVCR2, HBD, HCK, HCLS1, HCST, HEG1, HELLS, HENMT1, HGD, HGFAC, HHEX, HHIP, HIBADH, HIBCH, HIF1A, HJV, HK1, HK3, HLA-A, HLA-B, HLA-C, HLA-DMA, HLA-DMB, HLA-DPA1, HLA-DPB1, HLA-DQA1, HLA-DQB1, HLA-DRA, HLA-E, HLA-F, HLA-G, HLF, HMCN1, HMGCL, HMGCR, HMGCS1, HMGCS2, HMGN2, HMGN4, HMMR, HMOX1, HOGA1, HOMER2, HOOK1, HP, HPD, HPGD, HPN, HPR, HPSE, HPX, HRG, HS3ST2, HS3ST3B1, HSD11B1, HSD17B2, HSD17B3, HSD17B6, HSPA2, HSPB1, HTR2B, HTRA4, HYAL1, IAPP, ICAM2, ID3, IER3, IER5, IFI16, IFI27, IGF1, IGFALS, IGFBP1, IGFBP2, IGFBP6, IGFBP7, IGSF6, IGSF9, IL10RA, IL13RA1, IL17RB, IL18, IL18RAP, IL1RAP, IL21R, IL2RA, IL2RG, IL32, IL33R, IL7R, IMPA1, IMPDH2, INAVA, INHBA, INHBC, INHBE, INMT, INPP5D, INSIG1, INTS6L, IP6K3, IPCEF1, IQGAP1, IRAG2, IRAK3, IRS2, ISG20, ISM1, ISOC1, ITCH, ITGA2, ITGA3, ITGA4, ITGAL, ITGAM, ITGAV, ITGB2, ITGBL1, ITIH1, ITIH2, ITIH3, ITIH4, ITK, ITLN1, ITM2A, ITM2C, IVD, IYD, JADE3, JAML, JCHAIN, JPT1, KANK4, KAT2B, KBTBD11, KBTBD7, KCNA3, KCND3, KCNK6, KCNN2, KCNT2, KCTD12, KHK, KIF11, KIF20A, KIF23, KIF4A, KLB, KLF15, KLF5, KLHDC2, KLHL15, KLHL6, KLKB1, KLRB1, KLRF1, KMO, KNG1, KPNA2, KRT18, KRT19, KRT23, KRT7, KRT8, LACTB2, LAIR1, LAMA2, LAMB1, LAMB3, LAMC1, LAMTOR4, LAPTM5, LARP1B, LASP1, LAX1, LBH, LBP, LCAT, LCK, LCMT1, LCN2, LCP1, LCP2, LDHB, LDHD, LDOC1, LEAP2, LECT2, LEPR, LGALS1, LGALS2, LGALS3, LGALS3BP, LGALS4, LGALS9, LGMN, LGSN, LHFPL2, LIF, LILRA3, LILRB1, LILRB2, LILRB5, LIMA1, LIN7C, LIPA, LIPC, LIPG, LMAN1, LNX1, LNX2, LOXL1, LPA, LPAR2, LPCAT1, LPCAT3, LPGAT1, LPIN2, LRG1, LRP6, LRRC2, LRRC31, LRRC32, LSM7, LSP1, LSS, LST1, LTBP2, LUM, LXN, LY86, LY96, LYN, LYPD1, LYPD6B, LYZ, MACO1, MACROH2A1, MAFB, MAGT1, MAN1A1, MAN2B1, MAOA, MAP1B, MAP2K1, MAP3K8, MAP4K1, MAP7, MAPK13, MAPRE1, MARCKS, MARCKSL1, MARCO, MASP2, MAT1A, MATCAP2, MBL2, MBNL3, MCAM, MCC, MCEE, MCEMP1, MCM2, MCM5, MCOLN1, MCUB, MEGF9, MELK, METRNL, MFSD1, MFSD2A, MGP, MGST1, MIA2, MIA3, MICAL1, MICB, MICU3, MINPP1, MKI67, MLIP, MLLT11, MLLT3, MLXIPL, MMAA, MMAB, MMACHC, MME, MMP10, MMP7, MMUT, MNDA, MOCOS, MOCS2, MOGAT1, MOGAT2, MOXD1, MPC1, MPC2, MPDZ, MPEG1, MPP1, MPV17, MRAS, MRC1, MROH2A, MRPS21, MS4A14, MS4A4A, MS4A6A, MS4A6E, MSMO1, MST1, MT1F, MT1G, MT1H, MT1M, MT1X, MTCH2, MTCL1, MTFR1, MTHFD1, MTHFD2, MTHFD2L, MTMR4, MTTP, MTUS1, MX2, MXI1, MXRA5, MXRA8, MYH10, MYL12B, MYL6B, MYO10, MYO1B, MYO1F, MYO1G, MYOF, MYOM1, MYRIP, MZB1, N4BP2, NABP1, NADK2, NAGK, NAGS, NAIP, NAMPT, NAP1L1, NAP1L3, NAT2, NCAPD2, NCAPG, NCEH1, NCF1, NCF2, NCF4, NCK2, NCKAP1L, NDC80, NDN, NECTIN3, NEURL2, NEXN, NFIL3, NFKBIE, NIBAN1, NID2, NINJ1, NKG7, NLRC3, NLRC5, NME5, NNMT, NNT, NOP10, NOSTRIN, NPC2, NPL, NQO1, NR0B2, NR1H4, NR1I2, NR1I3, NR3C2, NR5A2, NRBF2, NRTN, NSUN6, NUDT1, NUDT13, NUDT6, NUDT7, NUF2, NUSAP1, NXN, NXPE3, OAZ1, OCLN, OGDHL, OLFM4, OLFML2B, OLFML3, OPLAH, ORC6, ORM1, ORMDL3, OSBPL3, OSBPL6, OTC, P2RX5, P2RY1, P2RY12, P2RY13, P2RY8, P3H4, PABPC3, PAG1, PAIP2B, PALLD, PALM3, PAM, PAMR1, PANK1, PAPLN, PAPSS1, PAPSS2, PAQR5, PAQR8, PAQR9, PBK, PBLD, PC, PCBD1, PCED1B, PCK1, PCK2, PCLAF, PCNA, PCOLCE2, PCSK5, PCSK6, PCSK9, PCTP, PCYOX1, PCYOX1L, PDE3B, PDGFA, PDK4, PDLIM1, PDSS2, PDZK1IP1, PECAM1, PEMT, PFDN5, PFKFB1, PFKFB3, PFKP, PGCKA1, PGLYRP2, PGM1, PGRMC1, PHF19, PHYH, PID1, PIK3C2G, PIK3CG, PILRA, PIM2, PIPOX, PKIB, PKLR, PKM, PKP2, PLA1A, PLA2G12B, PLA2G2A, PLA2G4A, PLA2G7, PLAC8, PLAGL1, PLAT, PLBD1, PLD3, PLEK, PLEKHA6, PLEKHB2, PLEKHO1, PLEKHO2, PLG, PLGLB2, PLP2, PLPP2, PLPP4, PLS1, PLS3, PLSCR4, PLTP, PLXDC2, PMAIP1, PMEPA1, PNMA1, PNMA8A, PNOC, PNPLA3, PODXL, PON1, PON3, PPARA, PPARGC1A, PPM1E, PPM1M, PPP1R14A, PPP1R16B, PPP1R18, PPP1R1A, PPP1R3B, PPP1R3C, PPP2R1B, PPT1, PRAG1, PRAM1, PRC1, PRDM1, PREX1, PRF1, PRG4, PRKAB2, PRKX, PROC, PROCR, PRODH2, PROM1, PROX1, PROZ, PRR11, PRRG4, PRSS23, PRTFDC1, PRXL2B, PSAP, PSAT1, PSMB10, PSMB9, PTGDS, PTGER2, PTMA, PTP4A1, PTPN3, PTPN6, PTPRC, PTPRF, PTTG1, PVRIG, PXDC1, PXDN, PXMP2, PYCARD, PYHIN1, PZP, QDPR, QPCT, RAB15, RAB17, RAB25, RAB31, RAB33A, RAB33B, RAB42, RAC2, RACGAP1, RAD51AP1, RALA, RAPGEF4, RAPH1, RARRES1, RARRES2, RASGRP1, RASSF2, RBKS, RBP4, RBP5, RBP7, RCC2, RCL1, RCN3, RCSD1, RDH10, RDH16, REEP6, RETREG1, RGL1, RGN, RGS1, RGS18, RGS19, RGS2, RGS4, RHBDF2, RHNO1, RHOBTB1, RHOG, RHOQ, RHPN2, RIDA, RMDN2, RMND5A, RNASE1, RNASE2, RNASE6, RNASEH2A, RND1, RNF128, RNF135, ROBO1, ROMO1, RORC, RPL11, RPL19, RPL22L1, RPL29, RPL35, RPL36, RPL8, RPS5, RPS6KA1, RRAS, RRM2, RSPH1, RSPO3, RTL8C, RTP3, RUBCNL, RUNDC3B, RUNX3, S100A10, S100A11, S100A12, S100A4, S100A6, S100A8, S100A9, S100P, SALL1, SAMD9L, SAMHD1, SAMSN1, SAR1B, SASH3, SAT1, SC5D, SCAND3, SCG5, SCML1, SCP2, SCRN1, SDC2, SDC3, SEC14L1, SEC14L2, SEC24B, SECTM1, SEL1L3, SELE, SELENOI, SELENOM, SELENOW, SELL, SELPLG, SEMA4D, SEPHS2, SEPSECS, SERINC5, SERPINA10, SERPINA3, SERPINA4, SERPINA5, SERPINA6, SERPINA7, SERPINC1, SERPIND1, SERPINE2, SERPINF1, SERPINF2, SERPING1, SERPINH1, SFN, SFXN1, SFXN3, SGK2, SGO2, SGPP1, SGPP2, SH3BGRL, SH3BGRL2, SH3BGRL3, SH3BP5, SH3RF3, SHBG, SHCBP1, SHROOM2, SIDT1, SIGLEC1, SIGLEC10, SIGLEC11, SIGLEC9, SIM1, SINHCAF, SIRPB2, SLA, SLAMF7, SLAMF8, SLC10A1, SLC12A2, SLC13A5, SLC15A3, SLC16A1, SLC16A10, SLC16A2, SLC16A6, SLC17A1, SLC17A2, SLC18B1, SLC19A2, SLC19A3, SLC1A1, SLC1A2, SLC22A1, SLC22A15, SLC22A25, SLC22A3, SLC22A7, SLC22A9, SLC25A15, SLC25A18, SLC25A25, SLC25A36, SLC25A47, SLC25A6, SLC26A11, SLC27A2, SLC27A5, SLC28A1, SLC28A3, SLC2A10, SLC2A2, SLC2A6, SLC30A1, SLC30A10, SLC31A1, SLC35A3, SLC35D1, SLC35F2, SLC37A2, SLC37A4, SLC38A3, SLC38A4, SLC38A6, SLC39A10, SLC39A14, SLC39A5, SLC41A2, SLC43A1, SLC44A2, SLC47A1, SLC51A, SLC5A6, SLC67A2, SLC6A1, SLC6A12, SLC6A16, SLC75A1, SLC7A11, SLC7A2, SLC7A7, SLC7A9, SLC9B2, SLCO1B1, SLCO1B3, SLCO4C1, SLFN11, SLFN12, SLIT2, SLITRK3, SLPI, SMAD1, SMAP2, SMIM14, SMIM19, SMIM3, SMN1, SMOC1, SNRPD2, SNTB1, SNX6, SOCS2, SOCS6, SOD2, SORBS2, SORD, SORL1, SOX4, SOX9, SPA17, SPARC, SPATA20, SPATS2, SPC25, SPDYE2, SPINK1, SPINT2, SPP1, SPP2, SPRYD4, SRD5A1, SRD5A2, SREBF1, SRGAP2C, SRGN, SRM, SRPX, SRPX2, SS18L1, SSTR1, SSUH2, ST3GAL6, ST6GAL1, ST8SIA4, STARD3NL, STARD4, STARD5, STBD1, STEAP1, STEAP3, STING1, STK10, STK39, STRADB, SUCLG2, SUGCT, SULT1E1, SULT2A1, SUOX, SUSD1, SUSD2, SYBU, SYK, SYT13, SYT17, SYTL1, SYTL2, TACC3, TADA1, TAGLN, TAP1, TASL, TAT, TBC1D10C, TBC1D8B, TBCB, TBX15, TBXAS1, TCEA3, TCEAL9, TCF19, TCF4, TCHH, TCIRG1, TCN2, TDO2, TDRD6, TENM1, TENM2, TENT5C, TESC, TF, TFPI, TFR2, TGDS, TGFB1I1, TGFBI, THBD, THBS1, THBS2, THEMIS, THEMIS2, THNSL1, THRB, THRSP, THY1, TIGD2, TIMD4, TIMM23B, TIMP1, TIMP2, TIPE2, TKFC, TLCD4, TLR1, TLR4, TLR5, TLR8, TM4SF5, TM6SF2, TM7SF2, TMC4, TMC6, TMC8, TMCC3, TMED6, TMEM147, TMEM14A, TMEM176A, TMEM176B, TMEM184B, TMEM192, TMEM200A, TMEM220, TMEM243, TMEM254, TMEM268, TMEM41B, TMEM45A, TMEM51, TMEM53, TMEM54, TMOD1, TMPRSS3, TMSB10, TMSB4X, TNC, TNFAIP2, TNFAIP8, TNFRSF17, TNFRSF1B, TNFRSF21, TNFSF13B, TNFSF14, TOM1L1, TOP2A, TOP6BL, TP53I3, TPD52L1, TPM1, TPM4, TPP1, TPST1, TPX2, TRAF3IP3, TRAPPC1, TRAPPC5, TRIM16, TRIM22, TRIM55, TRIM59, TRIP13, TRMT11, TRNP1, TRPM8, TSLP, TSPAN12, TSPAN15, TSPAN6, TSPAN8, TSPO, TTC36, TTC39C, TTC6, TTK, TTPA, TTPAL, TTR, TUBA1A, TUBA1B, TUBA1C, TUBB2B, TUBB6, TXNIP, TYROBP, UAP1, UBA52, UBASH3A, UBE2C, UBE2T, UCP2, UGCG, UGP2, UGT2B15, UGT2B17, UGT2B28, UGT2B4, UGT3A1, UHRF1, UPB1, VASP, VAT1, VAV1, VCAM1, VCAN, VEGFA, VGLL3, VGLL4, VIM, VMO1, VNN1, VOPP1, VPS37B, VRK1, VSIG4, VSIR, VSNL1, VTCN1, VXN, WASF3, WDR54, WDR72, WFDC1, WIPF1, WNK3, WWC3, XDH, XPNPEP2, YWHAB, ZAP70, ZBTB4, ZC2HC1C, ZC3H12D, ZEB2, ZFAND1, ZFP3, ZG16, ZG16B, ZGPAT, ZNF266, ZNF267, ZNF320, ZNF385B, ZNF468, ZNF580, ZNF684, ZNF83, ZNF880, ZRANB1, ZSCAN31, ZWINT, ZYG11A, ZYX

Column: fgene-13-1004912.nxml--Catelogy
Caption: to filter the top 30 hub genes of ALF based on the PPI network (**Table 2**)  Top 30 hub genes screened by MCC and Degree methodsMKI67COL5A2IGF1UBE2TFANCICOL4A2KIAA0101COL4A1COL6A3ITGAV
Genes (9): ANLN, CCNB1, CENPE, CKS2, CYP1A2, CYP2A6, CYP2B6, NCAPG, RAD51AP1

Column: fgene-13-1004912.nxml--MCC_method
Caption: to filter the top 30 hub genes of ALF based on the PPI network (**Table 2**)  Top 30 hub genes screened by MCC and Degree methodsMKI67COL5A2IGF1UBE2TFANCICOL4A2KIAA0101COL4A1COL6A3ITGAV
Genes (10): CENPF, COL1A1, COL3A1, KIF4A, MKI67, NUSAP1, PRC1, RACGAP1, SPARC, TOP2A

Column: fgene-13-1004912.nxml--Degree_method
Caption: to filter the top 30 hub genes of ALF based on the PPI network (**Table 2**)  Top 30 hub genes screened by MCC and Degree methodsMKI67COL5A2IGF1UBE2TFANCICOL4A2KIAA0101COL4A1COL6A3ITGAV
Genes (10): COL4A1, COL4A2, COL5A2, COL6A3, FANCI, ITGAV, LUM, PCLAF, PTTG1, UBE2T

Column: fgene-13-1004912.nxml--Unnamed_3
Caption: to filter the top 30 hub genes of ALF based on the PPI network (**Table 2**)  Top 30 hub genes screened by MCC and Degree methodsMKI67COL5A2IGF1UBE2TFANCICOL4A2KIAA0101COL4A1COL6A3ITGAV
Genes (10): ANLN, CCNB1, CENPE, CKS2, COL1A2, CYP1A2, CYP2B6, NCAPG, PTTG1, RAD51AP1

Column: fgene-13-1004912.nxml--Unnamed_4
Caption: to filter the top 30 hub genes of ALF based on the PPI network (**Table 2**)  Top 30 hub genes screened by MCC and Degree methodsMKI67COL5A2IGF1UBE2TFANCICOL4A2KIAA0101COL4A1COL6A3ITGAV
Genes (10): CENPF, COL1A1, COL3A1, KIF4A, LAMB1, NUSAP1, PRC1, RACGAP1, SPARC, TOP2A

Column: fgene-13-1004912.nxml--Unnamed_5
Caption: to filter the top 30 hub genes of ALF based on the PPI network (**Table 2**)  Top 30 hub genes screened by MCC and Degree methodsMKI67COL5A2IGF1UBE2TFANCICOL4A2KIAA0101COL4A1COL6A3ITGAV
Genes (10): COL4A1, COL4A2, COL5A2, COL6A3, FANCI, IGF1, ITGAV, MKI67, PCLAF, UBE2T

Column: Table2.xlsx-Sheet1-co-down-regulated_DEGs
Caption: Click here for additional data file
Genes (119): A1BG, ACADSB, ACSM3, ADAMTSL3, ADGRA3, ADRA1A, AIG1, AKR1D1, ALAS1, ALDH1L1, ALDH2, ALDH4A1, ALDH6A1, ALDH7A1, AMDHD1, APOF, AQP9, ASGR1, AZGP1, BCO2, C1RL, C2, C6, C8B, CDHR5, CDO1, CFHR3, CFHR4, CHI3L1, CLDN12, COBLL1, CPEB3, CPN1, CTH, CYP1A2, CYP2A6, CYP2B6, CYP3A4, CYP3A5, CYP4F2, CYP4F3, DHCR24, DHODH, DMGDH, ECHDC2, ELFN1, F12, FTCD, FXYD1, GADD45G, GBA3, GCKR, GHR, GLT1D1, GNE, GNMT, GPHN, GPR146, HAAO, HAO2, HGFAC, HMGCL, HPX, IGF1, IGFBP1, IGFBP2, KAT2B, KHK, LARP1B, LPA, LPIN2, MASP2, MLXIPL, MMAB, MSMO1, MST1, MT1M, NR5A2, ORMDL3, PAIP2B, PC, PCYOX1, PEMT, PFKFB1, PGLYRP2, PHYH, PLA1A, PLGLB2, PNPLA3, PPP1R1A, PROC, PTPN3, PXDC1, PXMP2, QDPR, RDH16, RND1, SC5D, SCP2, SERPINA5, SERPING1, SLC13A5, SLC17A2, SLC19A3, SLC1A1, SLC22A1, SLC22A3, SLC27A5, SLC6A1, SLC6A12, SLC7A2, SLC9B2, SNTB1, TENM1, TFR2, THRSP, TMEM220, TTC36, XDH

Column: Table2.xlsx-Sheet1-co-up-regulated_DEGs
Caption: Click here for additional data file
Genes (79): ADAMTS2, AKR1B10, ANLN, ARHGDIB, ARPC2, C3AR1, CAPG, CCNB1, CD52, CENPE, CENPF, CKS2, COL1A1, COL1A2, COL3A1, COL4A1, COL4A2, COL5A2, COL6A3, CRYAB, CTSB, CXCL6, FANCI, FAP, FPR3, FSTL1, FTH1, FXYD5, GPNMB, GPR34, GPX8, HSPA2, ITGAV, KIF4A, LAMB1, LDHB, LGALS1, LUM, LXN, LYZ, MARCKS, MCUB, MKI67, MMP7, MNDA, MPP1, MS4A14, MS4A4A, MS4A6A, MYOF, NCAPG, NID2, NOP10, NPC2, NUSAP1, PCLAF, PKM, PLA2G7, PLXDC2, PRC1, PRR11, PTTG1, RACGAP1, RAD51AP1, RTL8C, SFN, SLAMF8, SLC12A2, SNX6, SPARC, SPP1, TGFBI, TIMP2, TMSB10, TMSB4X, TOP2A, UBE2T, VIM, ZEB2
